Source: Rummagene, which extracts columns of genes from supplementary tables. Genes are given as human symbols even where the study used another organism, and not in the table's order.

Genes (16): ACTB, BAK1, BAX, DDX28, EXOG, FEN1, IFNB1, MAVS, MGME1, MT-CO1, MT-CYB, MT-ND5, MT-ND6, PNPT1, SUPV3L1, TLR3
Column: v1.xml-Extended_Data_Table_2-Gene

Paper: PMC6570621
